Paper: PMC11658386
Gene lists read by software from the paper's tables and supplementary files (Rummagene). Names were converted to human gene symbols, whatever the organism studied; row order is not kept.

Column: 12920_2024_2064_MOESM3_ESM.pdf-0-Gen
Genes (11): ABCB1 ABCG2 ADRB1 ADRB2 COMT COQ2 CYP1A2 CYP2B6 CYP2C19 CYP2C8 CYP2C9

Column: 12920_2024_2064_MOESM3_ESM.pdf-1-CYP2C19
Genes (11): CYP2D6 CYP3A4 CYP3A5 DPYD GNB3 GSTP1 HLA-A HLA-B HMGCR HTR2A IFNL3

Column: 12920_2024_2064_MOESM3_ESM.pdf-2-IFNL3
Genes (7): ITPA NAT2 OPRM1 SLC19A1 SLCO1B1 TPMT VKORC1
